Paper: PMC11831107
Gene lists read by software from the paper's tables and supplementary files (Rummagene). Names were converted to human gene symbols, whatever the organism studied; row order is not kept.

Column: can-24-0397_supplementary_data_table_1_suppst1.pdf-0-Gene
Genes (5): GAPDH, DKC1, SETD3, BRIP1, AKR1A1
